Paper: PMC7452643
Gene lists read by software from the paper's tables and supplementary files (Rummagene). Names were converted to human gene symbols, whatever the organism studied; row order is not kept.

Column: main.nxml--Official_symbol
Caption: Here, we found that 17 genes were significantly associated with OS (P < 0.05, **Table 2**)  Univariate Cox analysis of TNF family genes in TCGA CohortCD27CD40CD40LGCD70EDAEDA2REDARFASFASLGLTALTBLTBRNGFRRELTTNFTNFRSF10ATNFRSF10BTNFRSF10CTNFRSF10DTNFRSF11ATNFRSF11BTNFRSF12ATNFRSF13BTNFRSF13CTNFRSF14TNFRSF17TNFRSF18TNFRSF19TNFRSF1ATNFRSF1BTNFRSF21TNFRSF25TNFRSF4TNFRSF6BTNFRSF8TNFRSF9TNFSF10TNFSF11TNFSF12TNFSF13TNFSF13BTNFSF14TNFSF15TNFSF18TNFSF4TNFSF8TNFSF9
Genes (47): TNFRSF10B, TNFSF4, TNFRSF13B, TNFSF11, TNFRSF11A, EDAR, TNFRSF14, TNFSF9, TNFRSF8, LTB, TNFRSF10C, TNFSF14, TNFSF18, CD27, TNFSF12, RELT, EDA, TNFRSF1B, TNFRSF21, LTBR, TNFRSF18, TNF, TNFRSF4, TNFRSF17, TNFSF8, TNFRSF12A, TNFSF10, FASLG, TNFRSF10A, LTA, CD70, TNFRSF10D, TNFRSF1A, FAS, TNFRSF6B, TNFRSF9, CD40, NGFR, EDA2R, TNFRSF19, TNFRSF13C, TNFRSF25, CD40LG, TNFSF13, TNFSF13B, TNFRSF11B, TNFSF15

Column: mmc1.docx-0-Gene_Name
Genes (6): TNFRSF14, EDA2R, TNFRSF6B, TNFRSF1A, TNFRSF13C, GAPDH

Column: mmc1.docx-1-Factor
Genes (5): TNFRSF13C, TNFRSF1A, TNFRSF14, TNFRSF6B, EDA2R
